Paper: PMC6711705
Source: Rummagene, which extracts columns of genes from supplementary tables. Genes are given as human symbols even where the study used another organism, and not in the table's order.

Column: elife-46134-fig3-data2.txt--Unnamed_0
Caption: Source data for Figure 3B
Genes (9): FZD1, FZD10, FZD2, FZD4, FZD5, FZD6, FZD7, FZD8, FZD9

Column: elife-46134-fig3-data1.txt--Unnamed_0
Caption: Source data for Figure 3A
Genes (10): ERBB2, FZD1, FZD10, FZD2, FZD4, FZD5, FZD6, FZD7, FZD8, FZD9
